Paper: PMC12527950
Source: Rummagene, which extracts columns of genes from supplementary tables. Genes are given as human symbols even where the study used another organism, and not in the table's order.

Column: 41586_2025_9362_MOESM3_ESM.pdf-2-Primary_Ab
Genes (10): NKX2-1 IGF1R P2RY12 DLX2 LHX6 IGF1 AIF1 SOX2 SST PAX6
